Paper: PMC11064142
Gene lists read by software from the paper's tables and supplementary files (Rummagene). Names were converted to human gene symbols, whatever the organism studied; row order is not kept.

Column: mmc2.docx-0-Interactor2
Genes (23): ATG9A BCL2 BMI1 CCND1 CCND2 CCNE1 CDC37L1 CDCA4 E2F7 FGF2 JARID2 KIF23 KIF5B KPNA1 MYO5A PISD PLAG1 PURA SHOC2 SMAD7 SRPRA SYPL1 VEGFA

Column: mmc2.docx-2-Interactor2
Genes (23): ATG9A BCL2 CCND1 CCND2 CCNE1 CDC37L1 CDCA4 E2F7 HOXA3 JARID2 KIF23 KIF5B MAFK MYO5A PISD PLAG1 SHOC2 SMAD7 SRPRA UBN2 VEGFA YAP1 ZNF367

Column: mmc2.docx-3-Interactor2
Genes (17): ACAA1 ARL5C ATIC BANK1 CDKN2A COX20 ETNK1 MSC PPWD1 REL RTN3 SCAI SIX1 SLC30A4 TAOK1 TFAP2A TRIP4

Column: mmc2.docx-5-Interactor2
Genes (23): ACTN4 AKAP11 B2M CAPRIN2 CCND1 CEP97 CHAC1 DUSP2 EGLN3 ETNK1 FEM1C HMGB1 LAPTM4A MED17 NFE2L2 PCBP1 PTP4A1 PTPN4 SAMD12 XIAP ZBTB43 ZFYVE21 ZFYVE26

Column: mmc2.docx-6-Interactor2
Genes (22): ACTR2 BTRC CEP250 E2F7 FUT1 GNAI2 HNRNPD JUN MT1E PAFAH1B1 PTAR1 PWP1 RAB34 SEMA4C SRPRA TMEM220 TOMM5 TP53 TSC22D3 UBB UGDH ZBTB34

Column: mmc2.docx-7-Interactor2
Genes (21): ACLY BRWD3 BTF3 C5orf24 CHD9 ERBB3 ESR1 FTL LRRC1 MDC1 PAFAH1B2 PTEN RAB5B RBMS1 SIRT1 SNAI1 SP1 TET2 TIAM1 VSNL1 YWHAZ

Column: mmc2.docx-8-Interactor2
Genes (24): AFTPH ATM BCL2 BRD1 CARM1 CBX4 CPT1A DDIT4 DDX3X GLCCI1 GSKIP KRAS MTPN PRKCD RLF SPTY2D1 SRSF7 TGIF2 TMEM64 TNPO1 ZBTB43 ZEB2 ZFAND6 ZFP36L1

Column: mmc2.docx-9-Interactor2
Genes (23): ACTG1 AKAP11 ARHGAP12 BCL2L11 BCL6 BNIP2 CDK6 CELF1 E2F7 EIF1 GPCPD1 H3-3B MKNK2 PAFAH1B1 PUM2 RAB21 RBM12B RORA SNX4 TP53INP1 TPM4 WEE1 ZNF367

Column: mmc2.docx-10-Interactor2
Genes (18): ACTR2 BIRC3 BRWD1 CREBRF EFNA3 GNAI3 HIF1A INTU KBTBD2 MCL1 MORF4L2 NME7 PURB RYBP SEPTIN8 UCHL1 UFL1 ZBTB24

Column: mmc2.docx-11-Interactor2
Genes (24): ARHGAP1 ARL8A BLCAP CD164 CLIP1 CREBL2 MAPK1 MSMO1 NPTN PHAF1 PPP1R15B PTEN RAB14 RAB5B RAPGEF2 RHOB SERINC3 SMAD4 SOCS1 SOX4 TGFBR2 TNRC6A ZBTB4 ZNF800

Column: mmc2.docx-12-Interactor2
Genes (25): AFF4 ARL6IP1 B3GNT7 BTG2 CAP1 CD46 CDKN1B CREBRF CYBRD1 EEF2K EPRS1 GOLGA1 LNPEP MAN1A1 NCBP2 PBRM1 PCNA POU2F1 SERPINB9 SRSF3 UBE2N UBN2 WWTR1 XPO7 ZNF318
